Paper: PMC11794323
Source: Rummagene, which extracts columns of genes from supplementary tables. Genes are given as human symbols even where the study used another organism, and not in the table's order.

Column: Data_Sheet_1.docx-5-Supplementary_material_Table_6_SMR_analysis_results_from_eQTL_of_immune_cells_causally_associated_with_multiple_myeloma_6
Genes (40): ACTA2, APOBEC3G, ARID5A, BMPR2, CCNT1, COL17A1, CYP2D6, DNASE1, DNM1, FCGR3A, FOXC1, HLA-DQA2, HLA-DRB1, HLA-G, HSPA4, IFNAR2, INPP5D, ITK, LMNA, MC1R, MSH6, MTHFR, P2RX7, P2RY6, PARP1, PLOD1, POMC, PRKCA, PTPRJ, RNASEL, RPS16, SECISBP2, STIM1, SUMO1, TBXT, TNFSF4, TRIM27, VDR, VHL, ZNF384

Column: Data_Sheet_1.docx-5-Supplementary_material_Table_6_SMR_analysis_results_from_eQTL_of_immune_cells_causally_associated_with_multiple_myeloma_8
Genes (39): ACTA2, APOBEC3G, ARID5A, BMPR2, CCNT1, COL17A1, CYP2D6, DNASE1, DNM1, FCGR3A, FOXC1, HLA-DQA2, HLA-DRB1, HLA-G, HSPA4, IFNAR2, INPP5D, ITK, LMNA, MC1R, MSH6, MTHFR, P2RX7, P2RY6, PARP1, PLOD1, POMC, PRKCA, PTPRJ, RNASEL, RPS16, SECISBP2, STIM1, SUMO1, TNFSF4, TRIM27, VDR, VHL, ZNF384

Column: Data_Sheet_1.docx-6-Supplementary_material_Table_7_SMR_analysis_results_from_mQTL_of_immune_cells_causally_associated_with_multiple_myeloma_3
Genes (44): AIF1, ALOX5, BACH2, BCL2, BRCA1, BTNL2, CCL3, CCNT1, CNR1, DNMT3A, DYSF, EHMT2, ERBB2, FAS, FCGR3A, HDAC4, HLA-B, HLA-C, HLA-DMA, HLA-DMB, HLA-DOA, HLA-DQA1, HLA-DQA2, HLA-DRB1, HLA-DRB5, HSPA1L, IL18, IL1A, MAPK14, MAPK3, MMP9, NCAM1, NFATC1, NOTCH1, NOTCH4, POMC, PRKCA, RPA1, S100B, TNFRSF8, TSC1, VDR, VHL, ZAP70
